Source: Rummagene, which extracts columns of genes from supplementary tables. Genes are given as human symbols even where the study used another organism, and not in the table's order.

Genes (9): CD19, CR2, CD81, CD28, CD86, CD80, HPRT1, IL17A, IL23A
Column: DataSheet_1.pdf-1-Target

Paper: PMC10951065
